Paper: PMC3584899
Gene lists read by software from the paper's tables and supplementary files (Rummagene). Names were converted to human gene symbols, whatever the organism studied; row order is not kept.

Column: 1471-2474-14-41.nxml--Gen_symbol
Caption: in gene expression in the osteoporotic group in comparison with the osteoarthritic group (Table **4**)  Apoptotic genes at least 3-fold upregulated or downregulated in osteoporotic bone tissueCD27CD40LTBRTNFOPGTRAF4CRADDCASP1CASP4CASP5CASP9CASP10APAF1CARD8NOD1NOL3RIPK2DAPK1BIRC2XIAPBAG1BCL2BCL2A1BCL2L11BNIP1BNIP2ABL1BRAF
Genes (28): CASP9 BAG1 BCL2L11 TNFRSF11B NOL3 CD27 CARD8 NOD1 LTBR DAPK1 TNF BNIP2 RIPK2 BCL2 CASP4 BNIP1 BCL2A1 BRAF CRADD APAF1 ABL1 CASP1 CASP10 BIRC2 TRAF4 XIAP CASP5 CD40

Column: 1471-2474-14-41.pdf-3-Gen
Genes (27): XIAP NOL3 CASP4 CD27 BCL2A1 CASP1 BNIP2 DAPK1 ABL1 BIRC2 BCL2 CRADD CASP5 LTBR CASP9 TRAF4 BNIP1 BCL2L11 CARD8 RIPK2 NOD1 APAF1 TNFRSF11B CASP10 TNF CD40 BAG1
